Paper: PMC5602628
Source: Rummagene, which extracts columns of genes from supplementary tables. Genes are given as human symbols even where the study used another organism, and not in the table's order.

Column: pone.0184902.s001.docx-0-Gene; pone.0184902.s001.docx-1-Gene; pone.0184902.s001.docx-3-Gene; pone.0184902.s001.docx-4-Gene; pone.0184902.s001.docx-5-Gene
Caption: luminal B patients, respectively. All of the results are summarized in Table A in **S1 File**  Table A. Survival analyses of APRO family in breast cancer. Table B. Survival analyses of APRO family in lung cancer. Table C. Survival analyses of APRO family in prostate cancer. Table D. Survival analyses of APRO family in colorectal cancer. Table E. Datasets of APRO family in kidney, ovarian, brain and CNS cancer. Table F. Survival analyses of APRO family in kidney, ovarian and brain cancer.(DOCX)  Click here for additional data file
Genes (6): BTG3, BTG4, BTG1, TOB2, BTG2, TOB1

Column: pone.0184902.s001.docx-2-Gene
Genes (5): TOB1, TOB2, BTG3, BTG1, BTG2
